Paper: PMC4450897
Gene lists read by software from the paper's tables and supplementary files (Rummagene). Names were converted to human gene symbols, whatever the organism studied; row order is not kept.

Column: spne-40-e665.nxml--Gene
Caption: Primer Sequences for Reverse Transcription-Polymerase Chain Reaction AnalysisACANCOL2A1SOX-9KRT19CA12FOXF1HIF-1αSOX-2NANOGOCT4β-actin
Genes (7): ACAN CA12 COL2A1 FOXF1 KRT19 NANOG POU5F1
